Paper: PMC8526908
Gene lists read by software from the paper's tables and supplementary files (Rummagene). Names were converted to human gene symbols, whatever the organism studied; row order is not kept.

Column: main.nxml--Symbol
Caption: podocyte essential genes revealed 32 podocyte essential genes that may be targeted by miR-145-5p (**Table 1**)  Predicted targets of miR-145-5p among the 611 podocyte essential genesACTBGNB1ST13DPYSL2EIF4A2PodxlSETQKITMOD3SKP1ARHGAP24MPP5NRASACSL4EPB41L5ARHGAP28SRGAP1CORO2BDENND5BSPOPOGTPLCE1MAGI2PDCD4NFIADstNFE2L1UBN2PURASIK2ERMP1HELLS
Genes (30): PLCE1, SPOP, HELLS, ARHGAP24, SRGAP1, DPYSL2, NFIA, UBN2, GNB1, SKP1, CORO2B, QKI, ACSL4, MAGI2, ARHGAP28, TMOD3, ACTB, PALS1, EIF4A2, SET, NFE2L1, ERMP1, PDCD4, SIK2, DENND5B, NRAS, ST13, OGT, EPB41L5, PURA
